Paper: PMC11834229
Source: Rummagene, which extracts columns of genes from supplementary tables. Genes are given as human symbols even where the study used another organism, and not in the table's order.

Column: 12912_2025_Article_2780.nxml-Table_3-Path; 12912_2025_Article_2780.nxml-Table_5-Path
Genes (6): F3 F2 F8 F7 F5 ATP5PF
